Paper: PMC12884441
Source: Rummagene, which extracts columns of genes from supplementary tables. Genes are given as human symbols even where the study used another organism, and not in the table's order.

Column: AME2-8-2232.nxml-TABLE_2-Gene
Genes (6): CDKN1A, EGFR, HRAS, KLF2, MT1G, TNFAIP3
